Paper: PMC6928094
Source: Rummagene, which extracts columns of genes from supplementary tables. Genes are given as human symbols even where the study used another organism, and not in the table's order.

Column: 395_2019_765_MOESM6_ESM.xlsx-DEGs_AR1_vs_AR7-List_of_differentially_expressed_genes_in_AR1_vs_AR7_Negative_value_means_down-regulation_in_AR1
Caption: Supplementary material 6 (XLSX 156 kb)
Genes (912): ICE1 ATP5F1D MAPK8 UNC79 NDUFV3 YWHAH TPI1 ANXA5 NET1 ATP5PF FKBP3 CBX7 ZNF451 PHYH COX7B RNF128 PTPN12 IFT43 CD93 OSBPL8 PRDM1 NTRK1 HNRNPU USP4 TRPM1 MB PSAP KGD4 IL12RB1 COX5A ROCK2 SERPING1 COL4A1 MSX1 STX16 VDAC3 CHST10 PSMA7 STXBP3 GIPC2 PRDX3 DUSP12 CHMP3 HSPA8 FAM181B MYH6 MED17 CIP2A PCDH15 CCNK ISL2 FBXL7 MRPL35 FAM222A CALU GTPBP10 SUB1 ALDOA KCNH1 DDX4 EIF4G2 CAPRIN1 TNFRSF1B SRSF7 RPL39 ZNF575 DNAJC9 TRNT1 SMC4 B3GNT3 DNAJA2 RIPOR3 LRFN2 HSPA1L EXD2 ZFP36L1 FIBIN UNC5A H2AC4 NDUFA8 USP19 MS4A15 CHAF1A ITGA2B B3GNT4 RPS24 DMTN ITGAL LY6E RPL22 TMEM184C TMEM169 SNAPC4 CLTB ACOT7 FGD5 CHCHD5 PPP1CA EFCAB6 SYT2 PTCD3 KLHL27 SNRPD3 OPN3 MT-CYB ABCG5 STIP1 TNNT2 MMD SPINK8 FOXI1 SOD2 CDH4 RACK1 NFATC1 HADH TDRD6 PLA2G4E SDHC ATP5F1A GPI ATP6V1B2 MRPL52 GAD1 DYSF CBX2 MBNL1 EIF4G1 EPM2A LPGAT1 RNF38 LRRN2 ATP5F1B PKMYT1 ILDR2 ASB18 MYH7 HNRNPA2B1 DECR1 PSMB5 DRC7 LMNA DCP2 DBI ZBED3 MAP4K3 FAM110D BTBD1 SCARB1 ECEL1 BRD8 ITGB8 LINGO3 MAMDC4 CHIC2 PRKACA ATP5MC3 TTC9 CKAP4 ASF1A GREB1 CTU1 SLC6A5 RHOQ RPS10 ATP5PD GLIS2 KCNV2 RTN4IP1 ST7 DTX1 IL17RE BCKDK NDUFC2 CEACAM1 ARC IFIT1 ATP5MC2 ARHGAP4 LOXL4 STAC2 RBM26 FTSJ1 DLEU7 UQCRC2 CDS1 C1QBP NDUFB11 E2F7 ID4 PNPLA1 APBA2 SERPINB2 TMEM70 PSMC3 ATP2A2 AGAP3 RGS9BP VDAC1 STXBP2 BTF3L4 SLC43A1 RPS15 RPS5 CTBS TBCC ANKRD1 SRPX TMEM54 PSMA6 RAD18 SLC9A6 VILL FXYD1 ADHFE1 LRRC41 C2orf69 KDM1A F2RL1 CRLS1 QRICH1 RPL12 CEBPD FGR NOC4L RHCG MRNIP CNR1 PHF7 RPL21 UROC1 RPS7 LARP6 TCP1 TM6SF2 NME7 SOD3 SLC35D3 UPP1 PFKM CPLX1 FGF10 DLEC1 BDNF NIPA2 ECH1 FGL2 ETFDH RPS21 TRIM7 SPATC1 MRPL11 CFAP57 CREG2 PSPC1 TRIM26 ZBTB10 FGF11 TMEM108 MYO1A ZNF704 SMDT1 CPE KANK3 ABCC4 RHBDL1 GJA8 MAP6 GPA33 WIPF1 OTUD4 ZDHHC3 ASH1L HYI PHLDA1 NDUFA7 PDLIM5 NDRG2 PRKAR1A MOCS3 DCLRE1B CACNG2 DUOX2 UBC CYP4F12 SMARCA5 NHLRC2 PCDHGA9 TNR TXN COX8A SYT15 BANF1 CHST6 NFE2L1 PDE4A RCOR1 LAMC1 BEAN1 ITPKB HSPB6 RINL MYL3 PSMB1 CACNA1F CACNG4 FRMPD1 PCSK2 PKD1L1 NDUFV1 SOX7 LATS2 MATCAP1 RPL18 STX11 NKX2-4 RHPN2 NF2 PIGH TEKT2 PRMT9 KIF24 MCPH1 DES C9orf40 PDLIM3 ENTPD8 C2orf72 SLBP PIGN PDZD4 PBRM1 GPR179 GSTP1 EAPP GZMB SLMAP PEX3 SHISA2 GGH SEMA4A GTF2A1 TRIM35 HGFAC PABPC1 ATP5PO RSPH6A FAU MIER1 YWHAE CELSR2 RRS1 FAM162A MYEF2 MMADHC GRWD1 CDC5L AKR1B1 CAPRIN2 SQSTM1 CAPN2 FOXA3 CRTAC1 FGFR4 F2 NME2 RSPH3 SLC10A4 KCNS2 SP140 CSTB AUH CCT4 SALL1 KPRP CCNO ADRB1 PLD6 GUCY2D ADD2 ACTN2 FAM163A F2R PDZRN3 SEZ6L2 COX5B PSME4 HDC MROH7 ZC3HAV1L CAMKK1 PIM2 SETD4 BTBD6 CBFB ABCG8 DRGX HSPA14 C1QTNF3 B4GALNT1 SPINT1 DPYSL4 PPAN ENHO FKBP2 SLITRK1 SLC25A29 SOD1 CHRNA10 SLC45A3 PSMD11 COX20 PLCH2 RPS11 KIF3B ARHGAP31 HPCA ABCB9 NACA STRN4 FGD2 NPDC1 WSCD1 PDE4DIP RPL10 DACT1 PAK1IP1 NR2F6 COX6A2 USP50 VPS33A ATP5MG HYPK HIGD1A PRKCI TMPO HSPE1 WDR19 UQCC2 TP73 BLTP3A SLC25A3 CRB2 DOK1 NDUFA10 KIF5B SLC30A10 DPEP1 LCK ATP5MC1 NDUFB4 RYR2 CD247 FDXACB1 HSPA5 CLU LRRC17 RPL5 SOX21 XKR5 ALKBH1 TJP3 NDUFV2 CCT8 PLEK HSPA4L DEAF1 PSMC6 ADGRB3 TESC ACADL DIS3 CLCA1 PROB1 PIF1 SMAD1 SDHB KAT8 DCLK2 RTL9 VGLL2 CUL2 CAMSAP3 ROMO1 ACBD6 UBE3A PNKD NDUFA5 TP53INP2 RPS28 DSC3 PBX1 CYCS SLC25A5 GAS2L3 RPS18 PYGM NEXN NDUFA2 GUCA1B USP8 HNRNPA1 ACYP1 HADHB MTDH TDRKH RPS14 DARS1 DCXR AHR TRANK1 ANKRD33B BRAP ST8SIA1 SLC25A15 PABIR1 RNF43 BZW2 ADRA2B YRDC SCML2 CROCC CATIP RPL4 PRPF40B GAS1 ATXN2L FAM186B NUDT14 CAPN15 CANX PCDH12 NDUFB5 SELENOH PAPPA2 EDA2R YLPM1 HIGD2A AQP9 EPB41L3 TRPV4 HAL TOPORS CAVIN3 ARHGAP6 TMEM38A NDUFS4 ARHGAP45 GNPTG VCL UCP2 TTBK2 ANKMY2 GDF10 CBY2 STOX2 ARHGEF15 RPL9 NRP1 ZKSCAN5 GLCCI1 FGFR1OP2 CD81 CTNNA1 PLEKHO1 UQCRQ CYP46A1 PKD2 TBCA MANEAL MSH2 FABP3 DDX55 ITGB7 ATP5MF TMEM86B NDUFS7 FFAR3 EIF2S2 BTC GAL3ST1 BLMH PRKCZ ATP5IF1 GCN1 STK11 COQ8A PSMD7 FUT7 PDZD9 RPL27 RBM11 EXOC8 MYL2 COXFA4 TBC1D8 LGI3 ENDOG HSPA13 SLC25A23 MRFAP1 SASH1 MDH2 RPS3 KLHL32 EMILIN2 SH2B2 NDUFB10 TMEM121 ZNF519 PDHA1 NOTUM HTR5A DHX30 SLC52A3 TMEM114 HIPK2 TRARG1 RPL24 GPC1 GAS6 BICRAL RASSF10 TICRR EFCAB11 SEPTIN7 EPS8L2 ABCA4 AMER1 NDUFA13 ATP5MK FER1L6 AHCTF1 ZNF281 GLG1 MRPL41 EHD4 TRIP12 BSG NOL9 GNA14 MRM1 XYLB TEAD1 PRDX1 COP1 MTM1 OGDH CS NDUFB8 FBXO28 MEF2B PSD ACLY RPS6 NFKBIZ VCP KRT77 RPS25 SC5D FASTK CACUL1 MAB21L2 COX4I1 YBX3 TECTA GAPDH NDUFB7 PPM1K SLC25A4 GSX2 IGSF9B RPAP3 CAVIN1 CARNS1 ADCY9 SHROOM2 ACTC1 PPP4R3A ORAI3 DELE1 DHRS7 TAMALIN SOX10 RPL19 SORBS2 TWSG1 RPS8 CHCHD10 PIGO UQCRC1 NPM1 ARHGEF3 FCRLB SLF2 PCMTD2 TTC9B RPL26 ANKLE1 GPR157 CKM SEC22C EEF2 CAPN11 TIPE2 TMEM229A MT-ND3 PKP4 SINHCAF NDUFA1 GJA1 ZC3H12A NRAP AHNAK MLYCD CCDC180 TBC1D2B NOD2 PCSK9 SALL3 CBR3 RPL14 TNNI3 MSI2 CHST4 NDUFB3 SNCB ACADM FBXO2 TCEA1 TRIM72 KIFAP3 NDUFS1 POR MLLT10 TIFAB TAS1R1 SNW1 HSP90AB1 ETFB EXOC3L2 CNP EVPL TLNRD1 STK10 GPX1 ZNF831 PURG SNRK XKR7 B3GNT6 CYC1 ATP1A1 CRB1 UBL5 PTX3 ZNF648 DNAAF3 ITFG1 SACK1B RPL35 VCAM1 IL22RA1 S100A4 SEMA3G NIT2 EYA2 MTA2 MT-ND1 TMEM132C PRPS1 ANKRD13B UQCRFS1 STAG1 TOMM7 PARP1 VDAC2 DNAAF10 PELI2 CAT ARHGEF2 NHERF4 DDX43 POPDC2 NT5DC3 GRIN2C EIF4A2 MBTD1 NDUFB9 ANKRD11 PSMA4 MYO5C TSHZ1 ACAT1 TERF2 ROS1 HK2 RXRG UBTF TNNI1 SPATA1 KCNK15 TMT1A SLC44A1 MACROH2A1 GLRB IGFN1 TOMM20 YTHDF2 LRRC25 DCUN1D1 PRKCB TMEM231 TSPAN33 NRROS TOR4A EIF4A1 HADHA TIMM10 ACADVL GHRHR GGA2 XRCC3 RPL37 PPM1B UQCRHL ST6GALNAC3 GTPBP1 USP51 MPC1 COX6B1 PHF14 YEATS4 COX6A1 MT-ND4 CCNQ COL22A1 EEF1A1 ATRX CCNG1 DMPK SLC67A2 ATP1B1 AZI2 RPS27A KCNAB2 RBM15B PEX11A TRIM54 NGFR MGP CIITA GUF1 AVL9 PLXNB3 HINT1 NEMP2 EDEM2 HSD17B8 CRLF1 PPOX PHF19 IDH2 CABCOCO1 C3orf18 RASD2 SHANK3 SLIT1 MGRN1 SPTBN1 RPL30 UQCR11 ART3 MMP11 SUCLG1 SLC6A15 DTNA RAB11FIP2 EYA3 ODAD4 PLA2G2C SIRAL2 GNAZ DACT2 NDUFA3 TIMM17A GNG5 SKIC2 PAIP1 STXBP4 ZNF593 MDH1 NDUFS3 CHPF2 SURF4 MIX23 NSUN5 VASH2 ACTR1A PRDX2 ADCY1 NDUFB6 NDUFS2 MAP2 CLASP1 ACO2 NDUFA6 FAM161A ICAM5 LDHB LAMA2 NDUFAB1

Column: 395_2019_765_MOESM6_ESM.xlsx-DEGs_AR11_vs_AR7-List_of_differentially_expressed_genes_in_AR11_vs_AR7_Negative_value_means_down-regulation_in_AR11
Caption: Supplementary material 6 (XLSX 156 kb)
Genes (312): PSMB1 TDRKH ZNF276 TIFA CYP7B1 ATP5F1B RPS24 TAGLN TEK TULP2 ACADL DLK2 RBFOX1 GGT7 PRDX3 LGALS1 MYL3 F2RL1 KLHL38 TMEM267 FAU SRPX TNNT2 ADCY4 PDLIM4 CDIN1 CEP72 SCML2 RPS23 REM1 BRWD3 SLC25A51 SCNN1A KANSL1 TBXAS1 AXIN2 AGMAT KCNN4 ADGRF5 CENPA RAB11FIP2 PLPP6 NELL2 CSTB MICAL2 THSD7A RPS8 NDUFS2 PRAM1 ETV5 CDK20 BARD1 SOS2 STXBP2 KCNJ8 OTULINL ATP5MF RPL23 CEP41 MB DSC3 GATA3 RPS15A ASB1 DACT2 P2RX4 LRRC17 TNFRSF8 TRIM7 RPL5 WRN PIEZO2 SEMA4A TMEM37 C5AR1 ATP5MG AMOTL1 SERPINE2 PPP1R16B IL18RAP CDCA2 ZFP3 GSTP1 NOPCHAP1 TXN RPL27 AOC3 ARHGDIB SEM1 RPS18 ZNF43 IL17RE ANKRD16 RPL35 NDUFV2 FBXO28 HSPB6 HSBP1L1 DPEP3 FSIP1 UBL5 ATP6V1E2 NDUFB3 PIGN MSLN SPRY4 CSRP3 HDC NPM3 DNM3 RNASEL RIPK2 IFIT1 GOT1L1 SLC8B1 DET1 TBCA ITGA4 ANXA5 PNKD PDLIM3 SNRK NCF2 SLC43A1 FAM135A TLCD3B RAB3IL1 RNF152 ECE2 NDUFA2 ZBTB46 GINS3 SLC1A1 WDR91 ATP6V0E1 RPL18 PHACTR2 FAM149A MOV10 UQCRFS1 RPS6 VDAC1 RGS7 ATXN7L2 POLH RXRB RPS5 RPS25 CA13 IRAK2 RHCG IRAG1 HHAT CLCN5 FXYD1 C1QBP TTYH1 LIPT1 ACTC1 ATP11C SELPLG SLC25A4 NT5C RSPH3 CMTM5 CRYGD NDUFS7 HES7 BUB1B NDOR1 PSMA7 IP6K3 GPI NDUFA6 UQCR11 NFATC1 CCDC191 MCM10 PRG4 GALNT6 ZNF546 SLC25A3 PHF19 COX20 CXCL16 ALDOA MRM1 MYL6 LPCAT2 CAGE1 KRT19 HIGD1A SGTB PXDN KYAT3 CYB561 RAMP3 KIF5B HYPK TNFAIP2 RPS16 HCFC1R1 SPAG5 RPL18A EFCAB11 C6 RPS21 LRCH2 RPL11 PHKA1 OSMR ATP5IF1 RPL37 RPL21 RECQL5 DPYSL2 NIPAL4 PIM2 S100A11 C2orf69 CDKL3 PCDHGA9 SPIDR CKAP2L TGM7 LYPLAL1 PHYH RPL36AL C1orf74 ROMO1 RAC3 GNG5 HSPE1 SENP7 PRICKLE2 EML2 ENGASE ITPRIPL2 UQCRQ THUMPD2 CCT5 ITIH3 TNFSF12 UQCC2 RHBDL1 DAAM2 GAS2L3 ARG1 RPS27L RBM44 ALOXE3 OGFOD2 ALX3 CEBPD OR2W3 RPS11 STEAP1 WDR19 PARP8 PLCB2 LECT2 SMDT1 FCHSD2 PAFAH1B3 XKR8 XRCC3 SUPT3H UQCRC1 TMEM231 SMPX ATP10D RPS14 GALNT12 DYNC1I1 KAZALD1 SDSL APBB2 NDUFB4 WNT7B ZSWIM1 MYO1D TOMM7 ANPEP TAP1 TRPM4 PIF1 DHRS7 KIF2C ST6GALNAC3 HELB WDR89 RPS12 RO60 MDH2 CCDC27 BAALC RPL19 GSPT2 PDE4B EDF1 SMPDL3B SPARCL1 MBTD1 KIAA0408 TES ZNF354C MKS1 SLC16A6 DES DNAAF8 CHTF18 RGS4

Column: 395_2019_765_MOESM6_ESM.xlsx-DEGs_AR11_vs_AR1-List_of_differentially_expressed_genes_in_AR11_vs_AR1_Negative_value_means_down-regulation_in_AR11
Caption: Supplementary material 6 (XLSX 156 kb)
Genes (408): TRPV2 PRR30 YOD1 ARC PLEKHG6 PLEKHG4 PDE4C GPR176 PIWIL2 TRIM29 C1orf74 TMEM114 DCP2 RAP1GAP TMEM52B RGS7 FGD5 LRRN4 TTYH2 CACNG4 ARHGDIB DLL1 TMEM54 ALX3 MKRN2OS SSTR1 SLC16A6 OLFML2A MTCL2 GARIN3 ANKRD16 COMP TMEM163 IL12RB1 IGF2BP1 SLC52A3 RO60 LPCAT2 CLSPN CLASP1 PLEKHH2 KCP CLSTN3 DIRAS1 REM2 RTL9 SLF2 SPRY4 SELPLG FGD2 GPR3 SUPT3H ARPP21 CCM2L DCUN1D1 SOWAHB HLCS EVC2 UNC5A TTC9B BRINP2 ZNF451 LMNTD1 CATIP FAM186B DTX1 PDE4A ASB1 SHH TEAD4 PRAM1 SLC22A3 MATN4 TRIM66 MYO5C AGRP PTGER3 NPL IP6K3 MEGF10 WT1 YDJC TYRO3 TLCD3B IRF8 CAMKV ACBD6 NEMP2 LYPLAL1 SLC10A4 SEC22C SPRED2 FAM110D TBXAS1 MOV10L1 PHLDB3 SLCO5A1 SPIDR HGFAC HYI SLC22A7 JPH1 GALNT6 ABCA5 H6PD RHOBTB2 FBXO2 WSCD1 PRKCB ZDHHC3 LMOD3 GZMB UBE3D RECQL5 LCK CRYGD ST8SIA1 SLC16A8 LCN12 TREH CYP4F12 TTBK2 GREB1L DISC1 ARG1 KCNK13 THUMPD2 B3GNT6 APBA2 CPLX1 AQP9 PDLIM4 GTF3C4 SAPCD2 DDN FGD3 SYNM BTC CAMKK1 CLDN10 FBXO17 TRPM1 ST7 CHD1L SIN3A ZNF317 KRT13 ADCYAP1R1 TPCN2 BPIFB4 FSTL4 RGS22 SNX22 SCARA3 SLC28A1 PADI1 GAL3ST1 CAPN15 ITPKB ZNF831 SEMA3G PCDH1 NPPC CTU1 AJM1 VIL1 KIAA1549L NDOR1 ABCG8 HSPA1L C11orf96 DCXR KCNK15 DAAM2 FAM222A FBRSL1 NCOA7 SH3RF3 TUB UROC1 FAM163A MEF2B SASH1 DOK1 DNAAF8 LIN28A ACTL10 EXD2 HACE1 GJA8 TRPM8 OSBPL10 KLF5 BMP2 HS3ST3B1 PXDN PLEKHM3 CCNO PRTG NOTUM RINL GDF10 PLCB2 DLL4 HOOK1 ADAM8 NGFR RAB36 NCF2 ACSBG1 ADGRB2 PKMYT1 WNT5B CBY2 ZNF281 BAALC TRPV4 DOCK10 SLC7A4 PRKCZ TRARG1 MSLN SCARB1 WNT7B KIAA0408 VPS33A ARHGAP4 MOV10 CCDC191 TMEM70 CNR1 PLPP6 VWA5B2 ALOXE3 SDS SEC16B LRRC25 P2RY6 RXRG CCDC88B ICAM5 FTSJ1 KAZALD1 ADAMTS16 SLC35D3 XYLB TAS1R1 BTBD2 MTSS2 SLC6A15 CHRM4 RDH13 OTX1 KCNJ12 CARD14 BRSK2 DLG2 WDR91 ITPRIPL2 BEAN1 RPH3A SPDEF PPP1R16B ECEL1 VSIR MMRN2 HAPLN2 FAM149A KPRP UGT8 NPHS1 SYT2 GIGYF1 GAD1 PROKR1 RP1L1 HPSE GGN ZNF512B SH2B2 FAM135A TDRD6 F2RL3 MAML2 ARHGAP45 NLRP12 DLK2 PCSK9 ADGRB3 CASS4 TMEM169 SLC6A4 PHACTR2 ARHGEF16 ABAT AGBL3 OTULINL ITGAL ZNF385C SOX10 DNAAF10 NT5C CAMSAP3 APCDD1 TRMT9B PLA2G2C ARHGEF15 TMCO4 P2RY1 ASCL2 ANPEP LAG3 CIITA PHETA1 NTN5 PRDM1 TNFAIP2 ZNF276 EYA2 SLC6A2 DCLK3 EPHA1 DET1 SMPDL3B NR5A1 TDRD9 LINGO3 C6 ATP1B2 UNC79 GREB1 AMIGO2 ARSI RBP3 CCDC27 STRN4 NKX2-2 KANSL1 ITIH3 DGKI CMTM5 ARHGAP33 RGS4 SYN2 PSD4 PRR18 PIM1 SLC6A1 B3GNT4 PIGO FOXI1 TMEM121 SYT15 NIPAL4 MAL PHKA1 ANGPT4 BMP3 HPCA CGN PSPC1 EARS2 CTRC GOLGA7B GPER1 TRNP1 TERF2 LRRC26 MMP11 RAD18 JAKMIP3 DIS3 FFAR3 ADGB SYTL1 MAP2 UVSSA MAFB TGM7 GATA3 ZC3HAV1L CRLF1 SENP7 AVL9 PPM1E OTUD4 ZNF546 LZTS3 AHSG HELZ2 ADD2 ACP4 MICAL2 CNTN2 DPY19L2 AMER1 CCNQ RXRA SLITRK1 CLCA1 HELB HLA-DRB5 AMOTL1 MYH8 MANSC1 ZNF648 TSPAN33 TULP2

Column: 395_2019_765_MOESM7_ESM.xls-DEGs_AR7_vs_Pre-patterned-List_of_differentially_expressed_genes_in_AR7_vs_Pre-patterned_cells
Caption: Supplementary material 7 (XLS 1194 kb)
Genes (2050): PLA2G2C CENPT BUB1B AFG2A ZBTB4 RET B4GALNT4 HAP1 MEOX2 TGM6 HNRNPA0 STC2 NALCN C3orf18 APBA1 STIM2 KCNH6 SLC26A2 MYL11 FBXO2 TOX2 SLIT1 PLCH2 ZFHX2 ATP1B1 SETBP1 SPDYA STK32C HHIPL1 RRAGD GPR153 MEGF10 COX6A1 SIRT4 FOXA2 C7orf57 TMEM259 RIMS2 PTPRB BTBD17 RIPK4 PGR ZC3HAV1L S100A4 LONRF2 MTSS2 NPPC KCTD1 PMEL OLFML1 NPAS1 MYCN LRFN1 BARX1 ZNF521 TAGLN MZT1 ABCA4 KRT17 PDZD4 DNAH8 CHTF18 AK5 IGFN1 BRSK2 C12orf60 CD99L2 NDUFA13 ATP5F1B MYO5C TNRC18 SLC6A4 MFSD12 PKD1L1 ADRB1 FOXN1 REDIC1 LRRC2 AKR1D1 PLXNC1 DENND1C MAPK8IP2 FABP4 EMX1 ADGRF5 DNAH12 HOXC12 ZNF653 EBAG9 RYR3 MAPK13 SYT2 CDH5 FZD6 SLC44A5 CAPN11 ACTA1 POLQ PLPPR5 SMTNL2 MDH1 OTOG TRANK1 GPR62 RNF150 SP9 PLB1 OLFM1 ILDR2 GJB4 HMX3 ZKSCAN5 NR1D2 SYDE2 ALOX15 MT-ND4L FXYD1 TDRD9 IL22RA1 NTN3 PHLDB2 PAQR4 TBC1D4 MEI1 CD163 ALDH1A3 PTGER4 EVPL TAF6L TTC38 MT-ATP6 SEC61G SPINDOC MAP7 NOG TRIM44 CPLX2 MEX3B CDCA7 DHX58 UNC79 COMP TRPV4 CUL9 YDJC VGF RGS14 NTSR2 COL5A2 LAMC3 PPM1E DSG2 MAP3K2 CRTAC1 STXBP2 ALAS2 TRPC3 NAF1 VEGFC KIF19 TMEM221 KDM1A MYCL RNF125 GCNT2 MDFI ANO8 KIF3B BRPF3 C5orf52 CASR MAPK15 PRLHR DCLK3 SEMA6D CEP97 SEMA4C CH25H PNMA2 DOP1B TRAF5 ZNF536 ENTPD8 ULK4 MGAT3 NTNG1 ERMAP SCRT2 KIF26B TSHZ3 CACNA1F FBXO28 FRAS1 ARHGEF19 SPAG5 BCAR3 DSCAM MCM10 MZF1 AP3B2 ITGAX FAM163B PRKAG2 PIM1 GALNT9 SHOX2 AURKB DISP2 INHBB SCN8A BAIAP2L2 PTPRZ1 TSPAN8 NDST2 RGS9BP FAM163A WWC1 SLC9A5 INSC NIPAL3 INAVA NRROS SLC26A11 FZD9 PLPP6 SERPINB2 PTPRU RNFT2 NEUROG2 PSAP LMNB2 BCO2 C2CD5 ITK AKAP10 SLC35G1 RNF152 TTLL10 AQP2 JPH4 JPH3 POU3F2 ZBTB34 TFAP2A PIM2 ESYT3 PRR18 KCNJ4 ACTN4 DPYSL4 EML5 POLE RPS6KA1 H1-10 PLK4 EDA2R DUSP9 NQO1 SHH SULT2B1 LHFPL5 TMEM178A SLC49A3 HS3ST1 DGKI MYO7B LRRC31 SYN2 CRYM SEMA6C VSTM2L TERF2IP SCN11A PCDH12 PTGER2 KIRREL3 INTS15 KLHL8 ADGRB2 SEC22C CDC45 MT-CYB POU4F2 NHLH1 DLL4 CRB2 GRAMD1B HELZ2 KCTD13 COL9A2 ARHGEF16 ATXN1 AHCYL2 RTN4 DHRS9 TMEFF1 CACNA1I EPM2A SLC2A13 PKDREJ SUSD1 ITGB8 ESPN ISLR2 GPT LRRC24 ITGAL XKR5 NAGS CLDN3 FAM151A NR4A3 TTLL12 DUSP8 C2CD4B BEST3 MYOM2 CCSAP SLC16A14 C2CD4A ZNF184 TMEM158 DIRAS1 LCA5 RUNDC3B ASPG MAP6D1 CHSY1 ADORA2B WNT1 ANKRD39 CIT SLC30A1 GFI1B HOOK2 SLCO2B1 OPN4 CIMAP1B ATP12A ATXN7 KIAA1549 LCP2 APLNR MCM5 ZCCHC12 E2F8 PYGO1 MERTK SP3 CHST4 EID2 FBXO41 PHETA1 CLBA1 TESMIN COL6A5 TBX3 SLC6A19 PAX7 KIF27 BRSK1 FANCF TRAM1L1 SNX20 TRPM3 PCDH15 CDC14A KCNMB4 ATP6V1B1 AGO1 BFSP1 CGN FAM43B C9orf40 C9 CHDH GTF2H4 MEGF11 PLAGL1 DHRS7 LHX5 MYO1A LNX1 EEIG2 TMEM117 TMEM130 PRKD1 APBA2 ANKRD6 LSR MYL2 RAB11FIP2 MBTD1 TMEM229A TMEM200A CSMD2 MAPK4 RLBP1 C3orf80 CDKN1A KCNB1 TMEM86B FZD10 ADGRB3 KRT35 TEX19 NOXO1 RAB39A COL2A1 AGMAT SLC27A3 ANKRD65 TJP2 B3GALT6 PLEKHD1 EPHA1 ARC TCF23 LRP11 SPTB SOWAHB CPN2 CDC50B NETO1 ADAM11 STAP1 EPHB2 USH2A NPAS2 CAPN15 SLC43A1 TMC8 CDC25C GTPBP10 ACSS1 CEBPA COL13A1 OCSTAMP SLITRK2 MIB1 DNAH7 DLG3 PPEF2 KRT5 OPRD1 TARBP1 F2RL3 P2RY2 NFATC1 ALOX5AP LCK PTK2B TDRD1 ZNF25 TBC1D16 MN1 NRARP PIMREG ZBTB10 TRIT1 SLC12A5 RIOX1 ZIC5 MAMDC4 EDN1 WNT7A CFD EHD3 WDR47 CPN1 RAMP1 NWD1 BARD1 XPO4 SHC3 OTOP2 C16orf54 NAPSA TAF5 ERFE LFNG CENPI RIC8B EIF2AK3 LRRC26 EXOC3L2 OTULIN WNK4 GRM4 MATN2 DCLK2 TM6SF2 EGR4 TEAD1 SSH1 MIOX ZBTB49 COX6B1 SLC13A3 TWIST1 RSPH6A PNPLA5 ADGRF3 TOPBP1 MAN1A1 SLC8A3 TRPM8 PPP1R3E CYP2S1 ASB4 HLA-DQB1 RNF112 CATIP ITPKC SHANK3 SLC1A1 DRP2 CDS1 ROR1 RIC1 PKD1L2 FOXA1 SAMD14 MPPED1 NHLH2 TSPOAP1 CYB561D1 EFNA2 CYP4F22 KCNA7 TRIM16 NOL9 GPR157 GDF10 OTOF ZBTB42 SEMA6A ADGRE1 SEMA4A SHB ESPNL SHCBP1L FCGBP TMPRSS12 B3GNT3 PAQR9 NRCAM DOK3 GPR39 CHCHD10 BICDL1 SATB2 NPPA CRACDL BHLHA15 RNF149 NOA1 RPAP2 PLPPR4 SMAD4 TNFAIP3 C11orf96 APBB1IP CDK17 TMEM52B DMRT2 IRX1 FUOM NEURL1 FBXL8 KCNC3 CNGB1 LINGO3 RELN ATP5MG SIRAL2 SLC5A5 CD300E NKD1 ZFHX4 EPG5 GFI1 DMBX1 NEUROD2 CIDEB DACT1 EPS8L1 SOCS1 RSPH3 MAFA FES MCPH1 ACSM5 TMEM215 FEV CRTC3 SEMA3G SLC16A7 YJU2B SIGLEC15 TNNI3 PROKR1 DRGX PIP4K2B ALOX12 TMEM200C CNOT11 GTF2A1 HCRTR1 ATG16L2 HAS3 BLTP3A OLIG2 TRIM50 APLN ITPK1 MAG RASL10B AARD SLC13A5 XRCC3 GRHL2 PPP1R1B RIPOR3 FGR MYO1F XRRA1 MAP3K10 DLEC1 PTGDR2 FFAR4 MYH3 IDI1 KCNS1 SEZ6L2 LY75 PRKD3 CARNS1 FOXL1 STMN3 PLK1 SHISA3 KRT77 IQSEC3 SALL1 TMEM135 HSPA1L ACTL6B GSX2 THBS4 SLC1A7 USP51 IRF2BP2 DNMBP SOX2 CDH16 AGAP2 ZSWIM4 ZBTB1 ACOT4 MAGI3 ARHGAP30 RASGRP2 PTAFR SYNE3 RTKN2 CDCA2 ORAI2 PPM1H CIP2A RUNX1 COX6A2 SOX6 CEP131 CASS4 SHTN1 CNTFR GAREM2 PIK3C2B MYORG IGF2BP3 USP49 PGBD5 BDNF RAB3IL1 TRIM26 IQGAP2 C20orf96 PRRT3 MMP17 ZNF512B DOCK11 SLC34A3 ANKRD55 BTBD2 LRRC58 IL18R1 AVP GNA11 CABP1 SOX17 RBM44 CYP4F2 SLC67A2 CFAP70 HAS1 WIPF1 ZCCHC3 NRTN ATG9B ADIPOQ CNST METTL21A ZNF831 OVOL1 SDR9C7 MAP2K6 MTERF2 TCIRG1 GPATCH3 SRCIN1 HSPA4L HSD11B1 MAZ EPS8L2 CCSER1 PLCG2 MYL9 ODF2L GLI1 MT-ND5 MUC5B MT-ND6 BDKRB2 CEP126 ME1 YBEY LRRC3C ASIC2 OTP IFI16 MAP3K21 AJM1 GDF15 SLC6A15 TRIM69 CFAP44 IL9R BHLHE23 MSH5 ALG2 TBC1D30 GPATCH11 ABCG4 SLC26A1 HNF4A CHST11 USP35 ZFR2 ANKRD10 FCMR ZNF280B KCNK9 TRIM14 RUNDC3A MT-ND2 RBM15B CASKIN2 NFASC SPTA1 PURG CBFA2T3 MGAT5B KLHDC8A WNT11 SHROOM1 CDON FNDC7 GATA2 LRRC73 CCDC92B CTNND2 WNT9B STX11 ACHE PLEK PADI3 MFSD6 CATSPERG POPDC2 UNC80 CHST2 CFAP251 SLCO4A1 ZNF318 TBCC CBX7 NHERF4 MT-CO2 ERI1 RACGAP1 AIFM3 FOXI3 DRC7 SPI1 CERS6 RAB43 ADORA1 NAALADL1 HCN2 NPTXR TMT1A LOXL4 WNT5B SLC6A18 HHEX PI4K2B COL24A1 TRARG1 ITPKA FRMPD1 RPS6KL1 PALM3 ALDH8A1 ARAP3 DIPK1C OTUD1 ERICH2 GRIN3B CEMIP TRIM66 PKHD1L1 DCLRE1B DOCK3 AQP9 SFT2D3 KCNAB2 C2 SLC22A6 FOXP4 ALK VIL1 LRRC10B TBX10 HOXD3 GRB7 IFT54 STAB2 MACIR PLPPR3 TCAIM NTF4 CCDC88B GPR150 FOXN4 SP8 SACK1D ANKRD13B IL17RE CCDC92 TRPM2 LCT P2RX2 TBXA2R WDR35 ROBO3 EVI5 EGFR CR2 PREX1 CPXM2 LHFPL4 MYT1 MMS22L FAM181B CHST8 SPIRE2 CPA4 TRIM33 MATCAP1 SHE CRYBG2 SH2B2 CELF5 ALPL PITX1 XK STAB1 KIRREL2 SCN10A DZIP3 KCNQ4 BAALC TMEM207 COL8A1 CACNA1D KLHL32 C3 ST6GALNAC3 GGN PLXNB3 COX8A SLC24A2 ZNF518A SOX11 AKAP3 KIFC2 HS3ST6 GTF3C3 COG8 RNF144B ATRNL1 RAC2 STRC FREM3 ARX ZIC1 NKX2-4 RYK TCEAL7 HIC2 CAD CIITA TENT5C C1QTNF3 GPR179 MAGEE1 STXBP4 TBX18 UTF1 SPRING1 MRGPRX2 HLX ABCA5 ARMC2 PCSK9 AMER1 TCF20 EN2 TTBK1 EBI3 SYT6 UROC1 EXD1 ITPR2 F12 LONRF3 ZGPAT POU4F3 FLVCR2 TMEM132E ADAMTS4 ADO SUV39H1 CUBN ARL4D DUSP12 BMP2 POU3F1 ID4 MATN4 RPTN PCDHGA5 ACOXL PCK1 SACK1B COL20A1 HS3ST2 ANKRD63 ADRA1B NCKAP1L SDK2 REEP1 L3HYPDH GRIK4 TP73 CEP43 RIMS1 EFCAB6 SETD6 ARFGEF2 F2 ADRA2C E2F2 EHHADH GRIK5 TTC39B VTN CDKN2B TULP1 UEVLD KIAA1549L DLX5 SPTLC1 HADHA FGD5 EMB WDR19 CEP135 SPINT1 GDF11 BCL11B TONSL ENO3 GSTP1 UBE2QL1 CEP72 TRIM9 SEMA5B BMP3 NTRK1 MTCL2 DTWD2 PHKG1 PIK3C2G SLC27A2 MOBP AKNA VWA5B1 GFAP BRIP1 GBX1 SOX10 NR2F1 LMNTD1 NTNG2 CTNS SRD5A1 GPR135 ADAMTS6 KCNK13 B3GNT7 RHBDL1 ABCD2 UQCR11 NDUFC2 KIF3C KAZN USHBP1 PCDHGA6 CYP2U1 FOXC1 DACT2 PRDM12 SERINC5 MYL7 ANKRD54 ABTB3 NPC1L1 LRRN2 TTK KLHL15 HOXA7 NADK2 GRM6 RXRB ARRB1 STX1B SIX1 TYW1 BUB1 TNFRSF11A SLC25A27 PHLPP2 XKR6 DHRS13 CACNG8 UST CFAP100 NODAL GAL3ST1 TRPV6 TMEM200B NOTUM HADHB TEKTL1 UNC5A RNF34 INSR LIFR IGF2 ZNF839 LTK SYT15 IL36RN TSPAN33 CDO1 ZNF217 BPIFC DSCAML1 PIP5K1B FAM162A TNNC1 ERBB3 HES2 ITPKB ENO4 NET1 TLR9 DLL1 GSDMA OPN3 NECAB2 DUSP4 BARHL1 OSTM1 BTC HAUS5 PI4K2A NT5C HTR6 OAS3 GPR4 SGO1 SPRTN SACK1A TRIM71 EID2B MT-ND3 KCNA6 PKMYT1 LAG3 ANKRD37 ABLIM3 THEM6 EXOC3L4 GRIN2D WSCD1 ABCC6 DNAAF10 SOX14 CELSR2 C17orf58 CDKL5 TENM4 DTX3L FREM2 GIMAP1-GIMAP5 SLCO1B3 RPRM INSM2 SYT12 CEP78 TMEM184A SOX21 GUCA1B CBX4 EFR3B MAB21L3 MAPK10 SLC16A8 TAMALIN PRDM1 TSSK6 LTB4R2 DISP3 IL21R PTGIR AMN TRIM54 PARP12 HAPLN4 SNCAIP TFAP2C PCDH1 AJAP1 EPCAM NEFH S100A6 CHD5 IQCE NPTX2 RUNX3 STRA6 MMP28 ADGRV1 SLITRK1 CCNQ CRHR2 CBY3 SPEM2 ANO7 PRR36 MAP3K8 NUCB2 RIMBP2 DNAH11 GUCY2D PODNL1 ERI2 ARL13B MT-ND4 DNAH1 TMIE ZNF704 ZBTB2 SACK1F GINS3 RASAL1 ZBTB40 IGLON5 GAPDHS RTL9 E2F7 CEP76 GABBR2 DLX3 CKAP2L CTXN1 XKR7 FOXL2 TRPC7 PIANP SARM1 PKD2 FRAT1 UBP1 MSX1 INTS6L KCNQ2 TRNP1 KHNYN SLC12A8 TACR3 ZNF416 KLHL36 MOCS3 SFXN5 CHST7 DOK4 CD81 MT-CO1 MX1 GIPC3 ERN1 TPBGL RNF169 FBXL7 TBATA SIX3 PAWR GSC2 TMEM54 KLHL6 FGD2 POPDC3 HSPA12A NGFR LMO1 ALOX15B EMILIN3 KIF2C AVIL EFCC1 MXD1 ACTC1 CCNA2 NOVA2 BCAN SPNS3 PTCHD1 KCNJ9 ATP8A2 NPTX1 KCNQ3 TAF2 JSRP1 NLGN2 AFF3 KEL ZNF366 POU4F1 MEAK7 GPRIN1 NPHS1 HOXD10 SACK1H NR4A1 NIBAN3 CLIC6 LRP6 NDUFB9 CARD10 ZBTB8A MT-ND1 KCNJ12 GALR3 ADAM23 RELL2 CBX2 CACNG2 DNAI2 EMILIN2 HOXB3 IGDCC3 ASPHD2 LIPT2 PLA2G3 IRGQ IGFLR1 CDH23 OPRL1 JAKMIP1 SOWAHC FIGN ANKS1A EVX2 SLC45A3 ARMC5 TNFSF13B RDH13 TBX4 SPMIP6 KLRG2 PIK3CG TNIP3 SLC24A1 ONECUT2 EFCAB11 SLC35D3 KIF17 CHST13 TRPM5 KCNK15 ARHGAP23 MR1 GCK FGF16 FGFBP3 TBR1 HS3ST5 CORIN NKX6-2 TLCD4 KATNA1 ESR1 ZDHHC22 RASD2 RAB3B DCST1 CCDC71L NRBP2 ABCB9 SKP2 ROS1 CRMP1 MTHFR F13A1 MTHFD2L SCUBE2 VSIG8 IRX6 NR1I2 RXFP1 HLA-DOA SHF GLDC CAMKK1 GNAZ MYPOP NPDC1 AK9 ZNF316 PLXDC2 FOSB CLDN1 SLITRK3 SLC28A1 SCARF2 ZP1 IL17RC MLPH NKX2-2 GAL CPLX3 DLX4 DUOXA1 NSL1 DLGAP2 NLRC3 MYBL1 CILP2 SIDT1 CENPA GLIS1 ASCL4 ADRA2B TECTA CD74 TMEM129 RNF11 TYSND1 ARHGAP31 TLX1 FAT2 VWA5B2 NUDT16 BEGAIN DPY19L1 PCDH8 SNAPC4 SAPCD2 CHIT1 IGSF6 UNC5CL FRMD4B ERCC2 EVA1A SSTR3 TWIST2 IRF8 ATP5MK NECTIN4 ANKLE1 PRSS21 ENTPD2 ADORA2A NTN1 C2CD4C PIK3CD SKOR2 ATP2B2 PADI1 CENPL EYA2 VSTM2B KCNT1 CAPN3 SMCO1 SSMEM1 MAGEL2 IGSF9B CTNNA3 SLC9A3 RD3L REM2 NOL4 RNF38 SCN1B RBP4 DLG5 RBP3 OCLN TMEM8B HDAC9 SKA1 FUT9 NEB SLC46A1 CHRNA4 KCNS2 FZD7 TENM2 PPARG BMPER MEF2B LRRC25 B3GNT9 YBX2 TAL1 ATP10A FGF11 RASIP1 IQGAP3 FJX1 TIMP4 TBC1D24 FDXACB1 POLH ABCB10 MMEL1 TMEM163 CCDC187 APCDD1 PLD4 PLCH1 CHPF2 KLHL27 CD93 SRPX MAP6 NEFL EXOC8 FOXE1 NDUFA7 MIMS2 ADAP1 LEKR1 RHBG AREG KIAA1614 VANGL2 ZDHHC19 C2orf69 PRX SLC2A12 CCR10 VWA3B COX5A SALL3 APOLD1 GJC2 SEMA4F DCP1A OTOP1 ADGB FMN1 LHX3 CCDC177 RDH5 RTN1 SUSD2 HGFAC CA3 HBB TMEM243 PRKCB CDKN2AIP KLF1 RD3 SLC30A10 ARHGEF15 MAP3K5 NHLRC1 SACK1G SIGLEC8 RSPO1 SHANK1 KCNG4 CFAP276 DUSP19 NME7 CYP46A1 GYS2 CHAT MAP2 VWC2 SEZ6 SLC25A15 ELFN2 TRERF1 ACOX3 HES7 ASCL2 GAS2L3 PCDHGA9 CCDC18 RHPN1 AMH RPS27L EPHA10 GDF7 RFX2 ZNF473 GATM GARIN5A FBN2 FAM171A2 DHODH ATP8B3 SGSM1 SGPP1 GGT7 MAT1A CLU GALNT10 CCDC33 GRM5 PLK3 EXOC3L1 ANK1 MEGF9 NGEF FTCD GSK3A FOXD2 MAPK12 EPHA8 CA7 DISP1 PRRX2 CCNG1 MEX3D MYOZ3 SOX13 ADD2 GPR75 DUOX1 UNC13A MIPOL1 FAM186B ARHGAP45 MTURN JAG2 SNTB2 GCC1 ACAP1 SYCP1 SP5 CFAP99 SLC7A7 ADGRD1 FIG4 OTUD7A NYX IL27RA ITPR3 MATN1 PGLYRP2 NIN EN1 ST8SIA5 MOSPD2 ZCCHC14 GRIN1 KIFBP ITGA2B POU2F2 TRMT9B TRIM46 PRKCZ FAM222A GRIN2C HTR7 SHANK2 RTN4RL2 PRRT4 CLDN14 SALL4 KBTBD11 SMAD1 LGI3 FAM117A PDE3A SLC25A37 HBQ1 TDRD6 MISP UNC13C CNPY3 ASIC1 ZNF608 SPEF1 CCNF CDHR1 EPHB1 CDIN1 MYLK2 CCM2L SAMD5 LHX6 SYN1 TBKBP1 DHTKD1 DCP1B LRTM2 STMN1 RNPC3 ATP4A IRF4 CDH22 PSD ARHGAP33 DEDD2 NANOS1 INA MRM1 ARSL DYRK3 WDR90 CHST6 BHLHE22 TMC5 SH3KBP1 CCDC117 KCNG3 PGM5 AHR CORO2B TRIM67 CDH4 DUOX2 TSPYL5 WDFY4 CAMSAP3 B3GNT6 TMPRSS6 RGS5 TICRR DPYSL2 OSGIN2 NFATC2IP SNX18 GLI3 SRGAP1 RNF139 HEMGN TMEM151B TLX3 TAS1R1 CCDC180 IRX2 S1PR5 FAM241A KLHL17 RYR1 KRT222 DNAAF2 NDUFV2 GCM2 ACSBG1 KIF24 NPR3 MAST1 ZIC2 PDE12 CEBPB SSBP4 TRHDE TEDC1 SNCB GPC1 SYPL2 RIPPLY3 ADCK2 PTPN5 TIFAB KLHL35 PKP3 UCP2 MYBPH DCPH1 RSAD2 FAM53C CITED1 TTC22 SPDEF FNIP2 GJD3 ARTN KCNH1 DHX33 RDH10 OSBP2 RSPH14 TNR KLHL42 ILDR1 BSN CREBZF C2orf72 PHF19 B4GALNT1 RASGRP1 CHRD STKLD1 RASSF10 DNAH2 PIGN NPFFR1 PIK3R5 SPAG1 TMEM269 TRIM62 SH2D3C OR10J5 SCUBE3 PDXP GMEB2 TSNAXIP1 FERMT1 PPM1D STK35 WNT8B TMEM260 SOX30 LONRF1 PILRB CHADL TMTC1 PACSIN1 POU3F3 PLA2G4E DTX1 LRIT1 PLEKHN1 ENDOU CYP4A22 L3MBTL1 KIF26A DUSP5 KNTC1 FADS6 BTN1A1 HK3 WHAMM KLHL34 SOWAHA ST14 PAPLN NEUROG1 HOXC9 SLC35A3 SHISA6 HOXD1 SLC15A4 PDCD7 CPEB3 H6PD HVCN1 ENPP7 GPA33 GPR132 ARMC7 PCLO TDRKH RHPN2 GLRB PTPN18 TLL1 SIX2 LSM14B TFR2 PARP8 PCDH20 KIF7 SSTR2 PLEKHG1 ADCY4 DDX11 RASSF5 WNT10A SNX25 UNCX HNF1A LRBA SP6 PAPPA2 PRELID3A STK32A MROH6 SAMD12 TNNT2 ABHD13 SLC6A11 DMTN TTBK2 SHISA7 ITFG1 EML6 AGPS FGFR4 RARRES1 LSAMP CADPS PTCHD3 HRH3 MAP4K3 SEL1L3 RAPGEF3 PRDM6 COXFA4 MARVELD2 AP4M1 LARP6 CHRND ADAMTS17 GREB1 CD86 CDH15 ABHD18 FAM117B SCN2A SLC4A1 DMRT3 NPHP3 PNPLA1 ADCY1 CROCC CNRIP1 ZPBP GAS1 PTGER1 CHST10 TCFL5 LMNB1 UNC45A ARHGAP4 ASCL1 APOB MAP3K9 TMPRSS9 CLDN23 ASPNAT MOB3C STK10 CXCL14 ISOC1 ZSWIM5 TIGD5 KLRD1 IRAK1BP1 TPBG EPB42 EGR3 TERF2 RASGEF1C MAN2A1 PIWIL1 CUL2 PRTG SCUBE1 NLRP12 TRIM25 FAM13B CELSR3 LGR6 EXD2 LEMD3 ERBB4 PRDM10 PADI4 ZNF341 SLC52A3 GCH1 NRIP1 EPOP DGKH ADRA1D FOXD1 SOX7 WNT6 LRRC63 TRPM1 MESP1 AMMECR1 VGLL2 TNFRSF11B RINL PLEKHH3 THAP1 RBM47 ERG LYL1 ZC3H12A ABCG8 CACNG4 CRP BSPRY TIAM1 EPHX1 CBX8 GPR37L1 KIF5A ATP2C2 HLA-A SNX24 PTPRO CACNA1E GNAI1 GLI4 ADCY8 GFRA4 FOXG1 C2CD4D SLC4A8 SLC1A3 BCL2 SLC22A1 FGL2 HMX1 BTN2A2 LXN KLHL29 HLA-DRA CLCNKA MYL3 SAMD1 MAGI2 KCNS3 PGBDF ZNF467 KCNC1 TFCP2L1 STAC2 ROBO1 C1QTNF4 STOX2 MT-CO3 TMEM178B DPP6 TRIM39 ZBTB18 GATA6 CLMN RBM11 CDHR2 GRIA1 ANK2 FOXO6 KCNK12 MSH2 SLC32A1 SHISA8 TFAP2E CASP8 CPE ELAVL4 HOOK1 HIRA CHTF8 MROH7 ANKRD1 TESK2 GRIK3 SCRN3 LRIG3 TNFRSF1B SEMA6B PCDH17 KCNH4 CRLS1 SCML2 FYB1 NALF2 ICAM5 SAMHD1 IL12RB2 FAM81A GABRB3 RASSF7 TLR7 HCN1 PARP16 ZNF580 SEPTIN6 ALDH5A1 TSKS SPRED2 TEAD4 PLEKHH1 RAD18 JAML ABCC3 CCDC40 RNF43 ZNF865 AAK1 CARMIL1 CYB561

Column: 395_2019_765_MOESM7_ESM.xls-DEGs_Unpatterned_vs_Pre-pattern-List_of_differentially_expressed_genes_in_Unpatterned_vs_Pre-patterned_cells
Caption: Supplementary material 7 (XLS 1194 kb)
Genes (284): CD68 ETHE1 B2M NQO1 NTRK2 CD14 EXT1 CLIC2 GRN MBTPS2 FCER1G MXRA8 SPI1 CDC14B NOD2 MSMO1 SOAT1 FST CD38 COL3A1 MT-CO1 SNRNP70 SEL1L EFEMP1 FADS3 VIM WNK1 EBI3 F2RL3 ZBTB34 SLC1A3 NAPSA KIAA0930 CNN2 COL8A1 ODF2L FLNA PMP22 ATF5 FZD2 RAMP1 HBB MMP2 SEPTIN8 SERPINH1 PPP4R2 SEMA3C SDC2 PLBD2 ITGB1 DDX28 TIMP1 SLC7A11 HIC2 ALCAM PPM1E ACTG2 LDLR COL6A2 ELFN1 RNASE4 SPTA1 FXYD2 TUBA1C TUBA1A FOLR2 CYP51A1 CALR RCN3 LCP2 NUCB2 BTN2A2 CCND1 MT-ND5 S100A10 PLTP CLEC5A DDX27 GPX8 P2RY2 SEC61G IFITM3 SULF1 TPR CCDC80 COL1A1 AKR1D1 CFAP276 PTPRC LTBP2 LASP1 VEGFC LRRC25 CD99L2 PPP1R18 SPARC PSMG1 CACNA1I ACTG1 GASK1B SOD3 ATP1B1 TYROBP SLC7A5 AEBP1 HSD11B1 SERPINF1 COL4A1 NAT1 GDF6 ACTN4 RHOG CERK ARPC1B CITED2 RASA1 SQLE CTNNA3 GPX3 ZNF25 CCSER1 TRIM72 PGK1 KLRD1 RNF213 FDPS EVA1B INHBA COL14A1 OSBPL6 BGN CYBB GABBR2 LILRB4 AKIP1 METRNL PODNL1 CCN1 KCTD11 PPP1R14B PGAM1 PCOLCE CAPG PKP1 C1QTNF5 FN1 COL5A2 PCDHA4 LOX COXFA4L3 CRP CSRP1 SERPINE1 MT-ND2 FCGRT REDIC1 LDLRAD3 PRSS23 CTSD STEAP4 CXCL2 IL33R MGAT1 MYCT1 EPHX1 PLOD2 PSD2 PPP1R14A RPAP2 IDI1 CEBPB TIMP2 ACTB ADGB GLIPR1 SLC2A10 AXL EMP3 FUCA1 HAS2 DDR2 BSN KLF3 PAPLN MT-ND4 EBPL CD63 PAPPA2 OTOF CAPN12 ELN UEVLD THBS1 CSMD2 MDGA1 GCM2 UBE2L6 MYO15A CLPTM1L ZFP36L2 LGALS3BP CELF5 MYOF G6PD SLC39A1 ACTN1 ZFR2 TIPE2 TAGLN GAL GCNT2 MYADM CCN2 TMEM97 S100A6 SDR9C7 TUBB2A MMP23B ERP29 NMRK2 LAMP1 SEMA5A SLC61A1 NPHS1 ZYX RAB9B FXYD5 ADM SASH1 IRF4 NID1 TBCC HOMER3 PTN HTRA1 DUSP6 GMFG ITGA7 CD81 UNC5B SLC15A3 S100A4 AFG2B C1QB LOXL2 SC5D FBN1 CYBA P4HA1 ACTA2 FSTL1 PHGDH CIMIP2A CD302 CNPY3 CCL4 EMP1 MYO7A GPT2 ZMYM1 GSTP1 GPNMB TLN1 TGFB3 LHFPL6 COTL1 LGALS3 RASSF4 MT-ND6 CD53 P4HB CYP1B1 CSF3R ZNF184 TAGLN2 ANXA1 APOE DAG1 IFITM2 NME7 EGR1 CHSY1 LYZ KLF9
